Paper: PMC7642863
Gene lists read by software from the paper's tables and supplementary files (Rummagene). Names were converted to human gene symbols, whatever the organism studied; row order is not kept.

Column: Table_2.xlsx-Sheet1-Unnamed_1
Caption: these nine gene sets were extracted and integrated into a total of 113 genes (**Supplementary Table 2**)  Click here for additional data file
Genes (113): ACSL3, HADH, PDHB, ACSL1, PFKFB4, HK3, MDH1, HIBCH, IDH3A, XYLT2, OGDHL, PMM2, PCCA, GRHPR, OGDH, PCK2, ACSS2, ACAT1, CSGALNACT2, HIBADH, CHPF, GLO1, ADH6, CHST14, HMGCL, PCCB, HMGCS2, ACO1, CHST11, MDH2, HAGH, ACSS1, ALDOA, PFKP, HADHB, ALDH6A1, LDHB, MCCC1, DLAT, ACADM, PDSS2, LDHD, DBT, SUCLG1, SDHD, B3GAT2, SUCLA2, DLD, BDH2, ALDH1B1, ACSL6, IDH2, ACO2, CPT1A, ALDH5A1, ACAD8, B3GAT3, AACS, PCK1, ABAT, ALDH7A1, HSD17B10, CHST7, ACOT12, ALDH9A1, MCCC2, ACADSB, ALDOC, SDHC, AUH, ADH1B, SUCLG2, CHSY1, PDHA1, HK2, BDH1, BCKDHB, PC, IVD, DHDDS, MPI, ALDH3A2, GMPPA, CHPF2, ACACA, SDHB, TPI1, ACOX1, ECHS1, DLST, IDI1, CHST12, FH, CHST13, L2HGDH, CPT2, ACACB, CHSY3, HMGCR, ALDH2, GGPS1, HMGCS1, ACAA1, ACAT2, MCEE, CHST15, CS, B3GALT6, ACSL4, B4GALT7, ACSM3, GCDH, ADH5

Column: Table_6.xlsx-Data-Table_S6_Estimated_coefficients_of_signatures_predicted_by_Net_method
Caption: however, the gene signatures predicted by this web-tool consists of 39 genes for Net (**Supplementary Table 6**)  Click here for additional data file
Genes (38): PINK1, SLC26A6, RNF34, DONSON, MAST4, SLC16A12, YARS1, ZNF117, COPS7B, NTM, GTF2E2, NEK2, PTPRB, GTPBP2, TMEM150C, PHF21A, SORBS2, CKAP4, CAMKK2, DFFA, IFI44, SLC25A37, ST3GAL5, DCBLD2, FOXP4, GABBR1, ANAPC7, UTP6, MX2, RENBP, ANAPC4, INTS8, CHRD, SPTBN1, SPACA6, MSH3, NARF, CUBN

Column: Table_3.xlsx-Sheet1-Table_S3_Selection_of_47_prognostic_metabolic_genes_by_certain_cut-off_standard_p_0_01_and_HR_1_or_HR_1
Caption: MPI, showed opposite trend. Therefore, the other 47 genes were considered as prognostic genes (**Supplementary Table 3**)  Click here for additional data file
Genes (47): OGDH, BDH2, CHST11, GRHPR, ACAT1, B3GAT3, CPT2, ALDH6A1, L2HGDH, XYLT2, HK3, DBT, PCCA, PFKP, HMGCL, CHPF2, DLD, HIBCH, ADH5, ALDH7A1, PCK2, ACOX1, ACO2, SDHD, HADH, MCCC2, B4GALT7, ALDH3A2, ACSL1, SDHC, ACADSB, SUCLG2, SDHB, HMGCS1, HADHB, HMGCR, DLAT, ADH6, HIBADH, AUH, IDI1, CPT1A, PDSS2, ACADM, GMPPA, SUCLA2, ALDH9A1

Column: Table_7.xlsx-Data-Table_S7_Estimated_coefficients_of_signatures_predicted_by_Enet_method
Caption: of 39 genes for Net (Supplementary Table 6) and 159 genes for Elastic Net (**Supplementary Table 7**)  Click here for additional data file
Genes (148): USP40, ADSS1, ZNF583, RNF34, NFE2L3, SLC2A9, ZNF117, HEBP1, CLTRN, FGFR2, UTP6, F13A1, EFCAB13, STRADB, PLD6, DNAJC11, PLK1, SLC12A8, CD99L2, ZNF521, HLA-DQA2, PODXL, INAVA, PNPLA7, ANAPC7, SUDS3, RENBP, INTS8, PITRM1, C5AR2, KCNIP2, UBE2G2, MATK, XPOT, SPTBN1, ASAP3, SLC25A37, PDZD2, ELF1, CDC16, LURAP1L, IFITM1, PLIN4, NPR3, CLEC5A, TMEM150C, PRKAR2B, SPATA6L, CRYZ, HDAC1, PLB1, ST3GAL5, PTPRB, CNTNAP1, FOXP4, CRPPA, NEK3, CYB5R3, ENGASE, CAPN3, QSOX2, NGRN, LMOD1, DONSON, EVA1A, ARRDC4, IFI44, KLRB1, YARS1, PINK1, IL1R2, HLA-DQB2, MDGA1, KCNN3, TNFAIP2, STK35, KANK1, EMCN, BAG2, ANAPC4, DCBLD2, NTM, CSTF3, PEX6, CUBN, MYH11, GZF1, MGAM, NPR2, MAST4, SOX12, TMEM25, GABBR1, CYP27B1, SMC4, SORBS1, H3-5, DFFA, FBXL5, RSKR, NPR1, CCL14, ALDH1L2, ACACA, AMD1, ANKRD36, GADD45A, COLGALT2, FGF2, CEP55, COPS7B, MSH3, SLC35E4, SLC16A12, NARF, ZNF570, PHLDB2, NEK2, ACTA2, CHST2, PDE4D, SORBS2, ID2, KIAA1614, ZNF613, CDC20, SLC1A1, PACS1, GRAMD4, KIF23, UGDH, CAMKK2, CHRD, SGCB, KLHL36, CRYL1, LTV1, EMX2, CDKN1A, GTF2E2, USP18, GFRA2, RCN1, MITD1, MTERF2, SLC25A27, CDC42BPG, IQGAP2
